Gene lists read by software from the paper's tables and supplementary files (Rummagene). Names were converted to human gene symbols, whatever the organism studied; row order is not kept.

Genes (586): CXCL3, PRKDC, PRUNE2, GBA2, CCDC142, PTPRF, GDF15, NPIPB4, EPDR1, NDEL1, ZNF85, GNS, GP1BA, AURKA, TADA1, IFT38, GPATCH11, VEZT, RAF1, KCNAB1, NEURL1B, EXD2, BTBD3, DOCK3, IRAK4, BAHCC1, MPEG1, ARHGEF10L, DNM1, ACSBG1, MFSD6, SUPT3H, TMEM71, RGS17, ASTN2, HIRA, PRSS23, MUC6, FN1, IQSEC2, ZBED3, PLAC8, SPTBN2, TRIT1, NFXL1, WDHD1, DNAJC24, PRRC2A, RASSF3, SLA2, GADD45B, ADAP2, IL23A, GALNS, ST3GAL5, CTPS2, SEMA3G, MLXIP, PIK3R5, USP37, EIF2AK4, ZNF583, EPAS1, KIF20A, UBE2E2, SEC14L2, AKR1C3, PHF21A, BORA, TLN1, ROCK2, PREPL, P2RY12, MMACHC, GIMAP7, KAT5, ASNS, RNF11, TANGO6, CD40LG, HOMER1, COL8A2, IPO11, PRSS53, OSBPL5, GALNT5, FARSB, PIGF, SCN3A, PTPRJ, CSTF3, PDPK1, BRIX1, NR1D1, BTRC, ACVR1C, GBP6, WARS2, SIRAL1, FHL1, SYNCRIP, MITD1, TMIGD2, STAMBPL1, PANK1, NFIX, HEATR6, LAG3, SCUBE3, HYLS1, NCEH1, CCT6B, NOL10, TSHZ3, MCUR1, ASGR2, MON1B, POGK, LRRC69, ALOX15B, MMP23B, LRRC37A, RXFP2, SLCO3A1, PALB2, IFT46, PNPT1, AREG, RALGAPA2, YPEL1, RBM45, NT5C3A, CHRNB2, DDX60, ST8SIA1, FAM227B, SLC24A4, LONRF3, METTL21A, LCMT2, ARVCF, TMEM150B, MYLK4, LRRN2, GRIN2D, COMMD10, MSN, CASP9, SEMA5A, OAT, KCNRG, RPP30, ADK, POFUT2, MPHOSPH10, N4BP1, OSBPL2, DNAJC11, FIGNL1, TUBA4B, CIT, AKR1E2, ZDHHC3, MYH9, RGS12, EFNA5, ERI2, SLC18B1, HEMK2, CD200R1, ALOX12B, EBF4, HIBCH, GPR183, ARHGAP24, RNF144B, PTK2, RAB33B, EBF1, PKD2L2, RAB5A, SLC67A2, ZBTB35, PELI1, IFIH1, TFPI, TAOK2, LOXL4, DGKD, GRAP, STX17, IFI44L, ADAM23, ZNF717, ZNF891, USP19, HECW2, NPTN, SUSD6, CD79A, LBR, CEACAM1, DBT, TBC1D14, ANGPTL6, ZSWIM4, TATDN1, ARHGEF4, SLC25A34, PEX12, TECPR2, CD180, PRKRIP1, ABCA10, ZFYVE26, TPM4, ADGRE3, SLC5A9, ZNF816, UBE2D4, ATP2B4, DAGLA, GTPBP2, CDC14B, LPCAT2, SHC1, SDC3, SLCO4C1, ZNF320, RBM43, SUSD4, CMPK2, MAMLD1, GTPBP1, ZFP82, AMER1, IL6R, PEX5, CTSO, GLCE, ATRN, GLIS2, SH3BP5, TMEM117, SAAL1, ACTR2, C5orf34, ERCC8, WNT7A, TNFRSF21, IQSEC1, PSD, SHB, LDLRAD3, CARM1, SIGLEC9, EFHC2, RPF2, RNASE2, SKAP2, GRIN3A, ACTA2, RAPH1, CHD7, GNA12, APLF, SPICE1, CD33, CLEC1A, PLXNA2, NUTM2G, CEP85, CCDC80, RTN4IP1, TLR8, POGLUT1, POMK, DNAJC14, TSTD3P, ZNF276, CPVL, SELP, MBP, RYBP, ZNF69, NHSL3, SLC26A1, MCTP2, FANCL, HIP1, CTSW, GK, CHTF18, NELL2, ELOVL7, SIRAL2, PIWIL2, P2RX7, SYTL3, LIN9, RIOK1, ZNF2, B4GALT7, NINL, SPATA7, TEX9, SMIM1, EIF4H, ETNK1, CYP2S1, PHLPP1, C6orf163, IMPG2, PARPBP, FOXO3, TP53INP2, LEO1, CD7, ANKRD46, BAIAP3, RUNX3, PPP2R5B, PAICS, OAS3, SPDYE1, FAM167A, PXK, TMEM185A, PLAGL2, NEDD9, CPAMD8, PABPN1, PGAP1, RASSF2, RIOK2, KHNYN, MAST4, HSF5, HERC3, ZC3H11A, PMEL, TMEM200A, HELLS, PLXNB2, KCNMB3, NIFK, PPM1B, MAPK1, RNF146, ASAH1, TCF7L2, SNTB2, KCTD12, LSMEM1, DTWD1, EYS, MSANTD3, CEL, CORO6, NCSTN, SMAD1, FBXO21, SERINC2, SLC8B1, CCR2, POLE2, SLC41A2, SARAF, HEY1, MEF2A, CMC1, KCTD6, MICU3, DDX20, SEMA3C, FAM184A, URB2, WDFY3, SLC16A1, CYB5R3, APBA2, ACTR3C, TRMT5, CNIH2, POLQ, INPP5A, TMTC4, WWP2, CHRM4, F2R, CDK2, ANKRD33B, SDK1, MPZL1, PRDM8, NUFIP1, XPNPEP3, TM2D1, DPP4, TESPA1, EXO5, ZNF879, ZNF14, DIS3L2, PTPN12, SERINC3, NME7, DEGS2, ANKS1A, ASF1A, DDI2, AGAP4, TNFSF4, MRC2, TRPM2, HLA-DOB, RGP1, IQCB1, KLHL32, SLC7A5, SYCP3, TMEM260, BMS1, ZNF563, ABCB7, LYN, BEND2, NRG1, METAP2, EHD3, STAB1, F13A1, MXD1, CHN2, DARS2, FKBP14, IGF2R, CMSS1, FSD1L, GAK, CEMIP, NCR1, HOOK1, ERN1, BRIP1, MBLAC2, ZNF260, TGFBI, TLR1, PPP4R2, ABLIM2, TRMT10C, ZNF391, LPCAT3, GOLGA7, TXNDC5, DCBLD2, LNX2, BAIAP2, CAMK1D, USP44, PPP1R11, GEMIN2, PEX19, CA14, RHOBTB1, KLF10, NR4A1, KCNE1, NDRG4, PRKAB1, SLC25A13, MYO10, SPATA13, ATP11C, RNF214, TMEM164, ARFGAP3, ZBED2, ZDHHC11, CCDC138, GALNT2, SPAG16, EGF, AZIN1, TMEM86A, CPSF7, SBF1, EML5, MYCL, FADS1, NPR2, PLCE1, MAML3, SCRIB, MEIS1, DHX29, WBP1L, NAALADL1, CD101, RASGRP1, CLEC10A, ZNF280C, HPS5, PLA2G12A, ATXN7L1, CAP1, QTMAN, PAK1IP1, ZNF596, APBB3, SSH1, TNK1, PTEN, MKI67, RNF24, NUMB, TIMM21, INPP5D, PCYT1A, MGAM2, GRIP1, CTTNBP2NL, ERBB2, MYLK, C10orf95, WDR3, AIMP1, ATG9B, TMEM116, NMUR1, AFG2A, PLTP, DTWD2, TYW3, TSSK3, GJD3, CENPE, CD300LB, ZFP28, SLC46A2, MCCC2, SIGLEC1, TBX21, PLK4, SORL1, IFNAR1, STOM, XPA, DUSP10, LAPTM4B, DIRAS1, ZNF491, FMN1, PELI3, PHOSPHO2, SHROOM4, TBC1D1, UBE2D2, SYNGR1, CASC3, ANKRD61, TLE1, SMPDL3B, KCNMB1, SH3TC2, TNXB, TRAF7, CLNS1A, KLRB1, AHCYL2, TUB, SEC14L1, MMAA, STXBP4, LGALSL, WWC3, SH2D1B, ZNF234, TG, CHRNA10, GPR135, ARHGEF11, ZNF35, SCIMP, RBM10
Column: 12935_2024_3412_MOESM13_ESM.xls-Table_S1f-Table_S1f_List_of_DEGs_pre-treatment_vs_healthy_control_exclusively_identified_in_non-responders_n_589

Genes (883): CNN3, RAPGEF2, CASD1, KDM5B, C17orf107, SLC25A22, NAGPA, LAMP5, EML4, KIF1B, CDK12, TMEM168, TIMM10, HCFC2, HAPLN3, CDPF1, NHLRC2, SLC25A29, HSF4, PPIH, CIB2, ITGAV, PARVG, KCNE1, THAP9, ZNF37A, AKR1B1, TRIM46, HIVEP2, FAAP100, EEF2, PLEKHG6, C10orf95, FASTKD2, SUCNR1, FUCA2, FBXO40, DCLRE1C, SLMAP, SETX, PARP11, QPCTL, SLC19A2, LEO1, NDUFS8, TTC23, NR2C2AP, MDM2, GNAI1, SMCO4, RASGRP2, CALML4, ZNF416, HELLS, USP47, RBM41, TNFRSF14, SH3PXD2A, TDRD9, BOLA1, HSD11B1L, FECH, SCN3A, ANTXR2, IFI6, OR52K2, BRAF, PHKG2, STMN3, TMIGD2, GPX2, CLMB, SDK2, CLASP1, DNAH6, PSMG3, ZNF827, PLA2G15, AFF2, FZD5, PLK4, ZSCAN22, POLE4, TBC1D32, CSNK2B, ZNF513, STAG2, LRRK2, KMT2D, FGFBP3, PMAIP1, TGFB1I1, GTF2I, CD300C, TRIO, GLI4, DNAJC16, SUMO3, SYNJ1, NEDD8, PMM1, CLDN15, SETD5, SPPL2B, ANO5, MAL, ANXA2R, KRT10, MICAL2, PKM, APPL1, KIF5B, CARD9, ZNF175, CD3D, EMC9, NDRG2, ISCA2, CCDC122, TOMM40, SLK, DHX58, SPATA6L, LSM4, PGAP3, ROM1, SECISBP2L, LRRC58, KMT2A, CREBRF, SEC62, SPDYE5, MAP4K5, KLHL17, IQGAP3, RNF168, PHB2, IMPG2, ERV3-1, PLEKHA8, TIPE2, PDZD8, CDK17, U2AF1L4, PRKCE, PIAS1, ZBED6, NF1, NUP160, SPATC1L, COL17A1, PURA, GOLGA7B, MACROD1, SMARCAD1, PIDD1, ALDOC, RELB, TP53BP1, PER2, NDUFV1, PARP3, SEC61B, VWF, ZC3H14, FASTK, PCCA, MYH7B, COPRS, MLANA, FAM151B, SPAG9, UPK3A, TXNL4A, FAM50A, B9D1, CYP4F22, POLR2J2, WDR49, HMGA1, SGCE, CACUL1, KATNAL2, CBX5, YTHDC1, PTPDC1, MYO6, AUTS2, CTSF, ALKBH6, PGM2L1, PDE8B, HOMER1, TMEM106C, ARL17A, COASY, CYSLTR2, NXT1, ATP11C, DBN1, RELL2, SCAI, PTPRN2, FAM20C, FEM1C, CBLB, SURF2, KMT2E, FMO5, ZNF268, CTDSPL2, STXBP4, MAP3K10, CLDN7, OSBPL8, JAKMIP3, PFDN6, CCDC15, ZFX, UGGT2, TUB, TIMM50, NDUFB9, TAF1, LIPN, TMEM191C, SARDH, ZNF436, LRRFIP1, PRPF19, ISYNA1, MKI67, DBNDD1, WNT10B, CDK5RAP3, EXOC3L1, HECTD2, TMC6, ZDHHC24, GGACT, VPS16, BATF3, MAN2A1, ZNF135, C19orf47, FBXW7, PCMTD1, STAG3, EID2B, PRAM1, JAK2, NPIPB11, ZNF41, ARHGAP42, SGMS1, DAP, PRKAR1B, RNF112, SRRM5, NEDD4, AMIGO3, DLC1, ADAM12, ZMYND19, TUT1, DUS4L, G6PC3, PRKDC, CYP3A5, CHTF18, PLEKHA6, AHI1, SOX6, TSLIG3C, ADGRD1, RNF14, COXFA4, ZNF620, LRRIQ3, TMEM179B, SCX, IER5L, PXDC1, SASS6, PIK3R1, RPGR, SMC4, ACBD4, TOP3B, ZNF846, SPEN, RNF111, WDR17, TET3, SLC39A13, ZNF654, KLLN, TNPO1, RECQL4, SMDT1, ETV2, MUTYH, SYCE1L, SYNE1, IL33R, ACADVL, KIF13A, CYP1B1, MYO1G, POLA1, ZNF594, NDUFA3, MCAM, ATXN3, TXNRD2, SPHK1, TRIM2, PLEKHO1, GCNT7, SIPA1L2, TAS2R20, CD79A, IGFBP4, SLC9B1, MSANTD4, SLC36A4, CD27, SAMD10, F5, UPF2, AKIP1, SCO2, SMG1, ZNF414, RAB39A, SPR, SCARF2, ELF2, CLTB, HRH4, NCOA1, PCED1A, PPM1M, VSIG4, ARL13B, RAD54B, ACAP3, NAV1, RBM12B, CLEC4A, MKRN2OS, ARMC2, MARCO, ACE, DTX4, JMJD8, ZFR, WDR24, IL1RAP, PCYT2, POLR2H, TARBP2, DDX28, IGSF8, WDFY3, TBC1D19, UBE2S, RNF169, ZNF613, PDCD2L, STAM2, RNASEH2C, PARL, CTSL, IDH3G, ECHS1, STRN, POLD2, ANAPC2, ATF5, TANC2, BAZ1A, CFAP70, VPREB3, UCK1, TCF12, SF3A2, AKAP8L, PYGB, UQCRB, FRS2, UBE2L6, GALE, ZNF624, ZNF630, AKAP5, TNFRSF25, ARL16, SPRTN, OASL, GAR1, HDX, HBP1, MOB1B, LAMB1, TNNT1, LHPP, CECR2, ABCA1, ZFP3, DIP2B, TSPAN4, EFNA3, MAP9, EDRF1, UFC1, XAB2, BEND4, LTBP4, COQ4, PSME2, NPM3, HSF5, SLC31A2, LIG3, EDEM3, CNKSR2, CA11, MUS81, PIP5KL1, CRACR2A, COPZ1, RHBDL1, KCNQ5, KLF4, SMC1A, CCDC152, BMI1, SLFN12, HIPK2, RIC1, ZNF443, DECR2, NDOR1, SYNE2, RAD9A, FRMD4B, CCNK, DNPEP, LMNA, PDZD11, NDUFB10, PDF, MSTO1, GPR137, DOCK7, MANEA, TP53I13, SVIL, SVBP, CDK10, HCAR2, DUOX1, ARFGEF2, KCTD3, DVL1, ZNF850, FNDC3B, COL9A3, DIRAS1, LGALS12, KIDINS220, ARHGEF1, ATAD3B, ARFGAP1, METTL15, TMEM131, PSMD13, COMT, ARID4B, ZNF471, PHLDB2, NOSIP, APOOL, JMJD4, BMP1, PDE3B, CDKN3, UNC93B1, TIMM13, FBXO44, PTDSS2, SLC41A2, TRAPPC4, ZNF682, AHCTF1, MYH11, ICOSLG, FBXO30, HRAS, TIPARP, MEGF11, HACL2, PQBP1, IFRD2, GSTCD, EIF3G, GJD3, BCLAF1, SH2B1, RALGAPA2, ZNF837, REEP4, EYA3, BUB1B, DUT, SLC26A11, NHLRC4, OTUD4, CUL2, ERCC6, HAS3, SETD2, POLR2F, TMEM208, ZNF449, TIMP1, FBXL2, USP9X, PIH1D1, SAMSN1, MEGF6, ANK1, ZNF780A, KDM5A, NLN, DENND4C, SDC4, NEURL4, FOXO3B, ALDOA, NHSL1, TSTD3P, BCL2L15, AURKB, AGL, BMP2K, XPO4, SC5D, SGSM3, DHRS4L2, CYB561, FAM184A, CDC40, RASA2, SPICE1, SPIN2B, APBA1, BROX, PCP2, MMACHC, CLCN3, TUBB4A, PEPD, DAD1, EIF3F, NT5DC2, CDC73, KLHL20, LGALS3BP, HLA-DPA1, CENPF, ERRFI1, CDK13, MC1R, SRM, ARHGEF12, ZNF185, IZUMO4, TRNP1, LGALS2, TRMT112, FARP1, CNOT1, HSPB1, RABL6, CPEB4, MCTP2, POLD1, IQGAP2, NUP153, RC3H2, ATP8B1, TRPT1, PIK3C3, TRIP12, DENND6B, PPT2, MIB1, BPNT1, ZNRF1, C18orf54, RHD, BRCA1, PIPOX, SPIB, ARMC5, IGF2BP2, S100A13, WDR19, NT5E, CCDC186, COX4I1, NUP155, EXOC6B, ATP11B, CLEC1B, PHEX, AAMP, ADAM22, STUB1, GDAP1, AMN1, POLRMT, ATRAID, FBF1, KLHL24, LMO2, USP48, KDM6A, SCUBE3, IDUA, PIP5K1B, SFN, SLC39A4, SMG6, PUS1, HLA-DMA, NRP1, NIN, PLA2G4B, MAPK8, NMB, PLEKHH3, LGR4, NEIL3, ZAP70, GRHPR, PRDM10, HLA-DPB1, STXBP5, ESR2, RIOK3, LNPEP, ACAP1, TRMT2A, HUS1, ZNF81, ZNF296, ITGA4, GPBAR1, TG, RAB3GAP2, CLK4, MMP15, ACTL10, AGAP4, EXOSC5, CCNE2, ZNF595, NUDT2, EIF4EBP1, ZNF446, XPR1, TMEM39B, KIF3A, ZMYND8, NEURL1, PAFAH1B3, STAG1, LAMC1, LDLRAD4, DPYD, SLC27A4, DUS1L, FAM91A1, BTNL9, BIRC2, SATB1, PLXNA4, TPR, LZTR1, NID1, CDC5L, UNC13B, DAZAP1, MIB2, CRYBA1, DOCK1, KBTBD6, THBS4, IQGAP1, VPS37A, PPP1R37, SNRK, TESK1, LILRA4, HACE1, GPHRA, TGM3, ZNF189, MAML3, CD48, ZNF816, TSSK3, SH3RF3, VWA7, REL, SCAMP3, HLA-DRA, NR2C2, SLC10A7, AMDHD1, ZNF703, SNRPA, TRMT61A, SNRNP25, PAN3, NOC2L, WBP1, NHS, ITGA2, CDKL5, IL4I1, USP5, LMNTD2, SPATA1, RB1CC1, SYTL2, WNT2B, DRC12, LSM7, CDKN2A, B3GALT6, TMC8, ICE1, PUSL1, BMPR2, CCL4L2, MDH2, GXYLT1, NUDT12, SIX5, NOXRED1, GCDH, MSH3, HLA-DOB, THAP4, NIPSNAP3B, APOL1, ARAP2, ZNF233, NECAB3, EFCAB7, ITSN2, PEBP1, PIN1, ATG4C, HAVCR1, CCL3, CPM, C2CD3, DCAF15, RLF, ASPSCR1, ZNF688, MASTL, IRAK3, ZNF281, THOP1, HIPK1, PRSS53, CHAMP1, HYPK, ATAD3A, PRR14L, SAMD9, UXT, NCOA2, GPR35, WDPCP, RNF220, CRNKL1, CHM, CLEC10A, ASB13, STK17B, MCRS1, KIFC2, MAD2L2, FAM229A, EPC2, S1PR3, ZNF568, ASAP1, DPF3, SARNP, PLEKHN1, UFL1, OXLD1, MAP3K2, SEC14L2, TRAPPC3, NCAPH2, OCRL, VMO1, ARB2A, LMBR1, PSMB1, TPRG1, FUOM, PTGES2, TMEM169, ZNF615, ADAM17, UBA7, VENTX, ZBTB7C, QTRT1, SIRT7, CAPS, PRMT9, C3orf18, CCDC106, STK32C, SLC2A6, ALPK3, AP1G1, TBXA2R, FKBP5, ACAP2, BTBD10, EDF1, RNF207, ANGPT1, NPC2, DNAJC13, CALHM2, FOXN2, TMEM265, C1QB, PHACTR1, PNKD, SPON1, SMARCA2, IKZF2, SPRY1, SMARCA5, NDUFS3, CRB3, MS4A14, CHIC1, SLC12A2, DOCK5, SORL1, TRIP6, PREPL, TMEM170B, EFCAB13, SSH2, RSPH4A, TRMT1, KIT, CLCN7, NCOA3, TLDC2, LRRC45, CCSER1, AP4M1, ZNF106, CIRBP, RALGAPB, AZI2
Column: 12935_2024_3412_MOESM13_ESM.xls-Table_S1g-Table_S1g_List_of_DEGs_on-treatment_vs_healthy_control_exclusively_identified_in_responders_n_889

Genes (478): SESN2, GPRC5C, IL4R, C7orf25, PLK3, EDAR, MLLT1, FAM53C, ZNF772, VCF2, NECAB2, ROPN1L, STK16, MYADM, LASP1, TCF7L2, ERF, HIRA, ASPRV1, MYO7B, MYO1E, E2F5, CCR5, ACTR1A, MPV17L2, GRK6, ALG10B, MANSC1, BLNK, HP, METTL24, TIAM1, TMCC2, HSD17B3, ST6GALNAC2, TFEC, HSPA1A, TNFSF4, SORBS1, PUS7, GSTO2, PADI4, GNA12, CCNT2, GOLGA8R, COL9A2, PPWD1, EPHA4, KIF3C, PTPRO, PTGES, AMPH, CCDC141, TDRD3, MAPKAPK2, ZNF83, CXCR1, CAMKK1, NLRP6, PRMT5, CLSTN3, PLEKHO2, ZNF138, FADD, S100A11, SASH3, FSD1, IGSF22, ERMARD, RMND1, ACTG1, ZBED2, PBXIP1, PTPN13, ARG2, GADD45A, MPO, CX3CR1, CD59, KIF5C, TNFRSF1A, RIC3, SYDE2, PI4K2A, ADAMTS6, PRKRIP1, PGD, DENND5B, SAMD12, SFPQ, THAP6, TTC8, ANXA3, TRIM41, PUF60, HSF2, EBPL, SIAH1, EBF4, BICD1, RGS2, MIDN, ITGAM, FLNA, INTS5, CA4, ZNF502, KLRB1, MGAT1, BMP6, SLC5A9, RAD52, TET1, CSNK1D, GDF15, SLC2A1, CEACAM4, CLN5, LRP10, APOBEC3C, ARAP1, PNPLA1, ALG10, TRPC1, GLMN, C11orf21, MED18, PXN, DDIT4, EPB41L3, ZFP69B, TASP1, HELZ2, AKAP7, ANXA11, RNFT2, NR2C1, ZNF319, HECW2, ZNF391, BCL2L1, POR, MARK4, GORAB, GRAMD1A, IL5RA, CDCA5, ANXA6, TUBE1, STRBP, GPR153, NLRX1, AZIN2, NSUN6, FZR1, MLLT3, LMTK1, CCDC171, BCL2A1, USB1, ARL8A, MBOAT4, ECE1, QPCT, PDGFD, MEX3D, CLEC18A, TTC21A, ZNF891, ZFYVE9, DROSHA, SNX11, SLC9A7, THEM5, TRIB1, OMA1, DUSP1, CADM4, GPX3, PIK3R3, ARRDC5, CEP68, STIL, FURIN, RBM11, TMOD2, THBD, WDTC1, PICK1, PGLYRP1, MKNK2, NADK, LOXL1, RINL, ALOX5AP, PHC2, PERP, EBLN2, FHIT, F2R, COL10A1, KCNAB1, CMSS1, APOBEC3G, SMARCD3, CHPF2, KREMEN1, ZNF224, TUBA1A, GPATCH1, TTC14, DAAM2, RUNX3, PTTG1, TALDO1, SPIN3, EPM2A, RFESD, PSMB5, HOXB4, SEMA7A, PPFIBP2, SLC16A4, ANGPTL6, CD83, NATD1, ADGRE5, EPM2AIP1, ABHD17C, PBX2, XPNPEP3, CD247, TUBA4B, PRRT4, SLAMF8, NEK11, GFI1, C1S, TPRG1L, ARID5A, ZNF205, SYT11, ZNF547, TMEM67, GMPR, EFNB2, TRABD2A, EXTL3, ZNF674, NDUFB3, WDR27, ZNF234, RASAL2, ALOX5, SLC35A2, TUBB, S100B, NFKBIZ, WDR74, IFNAR2, CACHD1, BASP1, SLC38A6, DOK4, TRAPPC3L, ICMT, PAWR, ADGRG5, WBP2, TDRP, BFSP1, CHD4, DNAJC5, MAPT, GKAP1, DHX34, YBX3, HORMAD1, ZSWIM8, CHI3L1, ITGB4, DPCD, DSEL, COL4A3, IL1B, SLC44A2, SH2D2A, COL4A4, PRG4, MYO1F, FAM153A, NKD1, GYPE, MSS51, ITPK1, LEF1, POMGNT2, ZNF485, RGL3, POLQ, SH2D1B, RBM38, ALOX12B, DYSF, MAFF, SLC29A1, TTC3, RGS18, CYSTM1, CXCL16, ANKRD61, CCDC77, SELPLG, FRAT2, YWHAH, ASB3, EID3, INPP4B, USP40, KLHDC8B, USP6NL, CD8B, SQSTM1, DBF4, SCD5, ORAI2, PCBP2, SOCS3, SOD2, CD248, FPR1, DUSP8, ERBB2, HEATR4, B3GALT2, SCN8A, BST1, CDKN2B, DNAJC14, DHX57, RAB35, ARHGAP29, POTEE, PRKAR2B, ADAT2, ASCC2, ZDHHC18, SPATA7, ARHGEF4, NUSAP1, SRRM1, WDR70, DSC1, TBC1D9, MXRA7, XCL2, GFPT1, FGR, SPOCK1, NOL11, MAST4, C1QL3, TYK2, DOCK3, GALNT14, MLF2, SH3RF1, SLC1A5, RTKN2, TIMP2, NAALAD2, NR1H2, CKS1B, NTNG2, ULK1, SLC16A10, ST3GAL2, KLHL3, TPST1, EOMES, MROH8, SLC19A1, FANCG, DNHD1, NCK2, C5orf63, NFAM1, TCEA3, CLK1, SEPSECS, C5AR1, MEIS1, FKTN, PTPN7, CDHR2, BEND2, EML5, DGKE, ESR1, TADA3, RAB43, PSMC3IP, TP53I11, CKAP4, FAAH2, ZNF418, ARHGAP30, SLC11A1, TRIT1, KCNRG, AP5B1, BSG, POLR3G, PLTP, PPARGC1B, MRC2, CARF, ATP1B2, GNAI2, DDX60L, CHST14, LCLAT1, GABARAPL1, AMZ1, EGLN1, TFE3, NFIL3, TEAD2, RNF185, EFNA5, DNAJC21, DNASE1L2, GNAZ, AK5, BAHD1, NBEAL2, USP51, CENPK, IL2RB, CEBPD, KMO, FLOT1, POMK, NECAB1, AGBL3, OTUD6B, FLCN, ZNF382, GRIN3A, KCNH7, PACRGL, TMEM186, GCNT4, IFIT1B, PLEKHG1, MCAT, PTPRF, BSN, C1orf56, ATG4D, NCR1, ERGIC1, ATXN7L3, IDS, PHTF2, ZBTB12, PARP15, MAPK13, ETNK2, YPEL3, TPD52L2, MED12L, SDF2, ASB14, FCAR, AOC3, RARA, HOPX
Column: 12935_2024_3412_MOESM13_ESM.xls-Table_S1h-Table_S1f_List_of_DEGs_on-treatment_vs_healthy_control_exclusively_identified_in_non-responders_n_482

Genes (13): INHBB, ANKRD22, CD177, CATIP, PHF24, GATA2, TUBA4B, KCNE1, DAAM2, BTBD19, PTPRS, CD274, LHX4
Column: 12935_2024_3412_MOESM14_ESM.xls-Table_S2-Unnamed_1

Genes (1485): ACTG1, NSD3, PTCD3, HSPA5, SMPD2, NDUFS7, FBRSL1, CFAP36, FAM234A, SYNGR2, EFTUD2, CREBZF, SLC39A6, TMEM123, PEX10, MCM5, SLC27A4, PCK2, HNRNPUL2, PRAF2, RPS6KA4, NOSIP, NDUFAF2, CHMP1A, UNC13D, AOX1, TAGLN2, E4F1, UGDH, NDUFA5, ADSS2, PALS1, MUC5AC, BTN3A2, YPEL5, SLC35C1, PSMD13, MARS1, ARFRP1, FBXL6, ALG3, NEK6, EIF3F, ELK3, GOLGA5, HSP90B1, PRPF8, LANCL1, PPP1CA, TXNDC12, PLEC, GPD2, TSR3, LONP2, ZNF414, GPAA1, PTDSS1, SARS2, AAR2, HSPD1, RAB1A, NPRL3, LAGE3, FLNA, IKBIP, FHIP2B, PRMT7, DPM1, MYG1, DGCR8, GABRA5, STX5, PTGES2, FAM107B, PPP2R5D, CIAO3, MRPS12, DCBLD1, PERP, LMTK2, RRM2B, ATP5F1D, RAB6A, MTX1, HNRNPA2B1, WDR6, APBB1, SELENON, ARHGAP35, MELTF, ADAM9, DARS1, TUBB4B, CLPTM1, NAA50, SNRNP200, IL13RA1, NOC2L, RITA1, PFAS, EID2, VSIR, UPP1, SRA1, GOLGA7, PDLIM5, KIFBP, PKN1, PSMC6, KLF9, MTX2, SGCE, NTHL1, FAM174C, PAWR, DUS3L, C8orf82, NAA30, DDX1, FGG, ARGLU1, COPB2, SNW1, LRFN4, JMJD8, MORC4, TMEM115, STK40, OSGEP, DYNC1I2, PDE8A, PRPF6, SF3B1, PUSL1, DPP7, MED16, PLK1, CPSF2, PACS1, FOXRED2, STAT5A, CERK, DDX52, ARHGAP45, BCAT2, KIF13A, PRRC1, HSD17B4, CAD, TSC22D1, HM13, UBIAD1, RBPMS, CCDC117, GRK2, ADGRL2, MLST8, SERF2, SCAMP4, NRP1, FOXP4, MYH9, COG4, CD46, THAP7, PTPN23, CDC73, TTC23, NET1, SUV39H1, SNTA1, SEC23A, SNRPA, SLC25A29, LARS1, KDM1B, PRKAB1, CUL1, PLBD2, PCBP4, PODXL2, PWWP2B, SLC25A22, DRG2, MTUS1, CIAO2A, RFK, FLOT2, RRP12, LCP1, CEP20, CBFB, ZNF282, SNX6, ATF5, DNAJB9, SEMA3F, LHFPL2, CD164, MYH10, NUP188, CCNT1, CNNM3, SMYD5, PAK4, CTSD, DHX34, MTFR1, MTFP1, TOP1, ADA, NSMF, SERTAD1, TVP23B, PARG, FIZ1, CDC42EP1, PIGQ, CRYZ, HGH1, TSPAN33, SYDE1, UBE2J2, FBXO11, HMGA1, HMGB1, LMNA, WFS1, KLHL21, DLC1, UTP25, VARS1, PTPN7, FXR1, CENPV, HGS, RPAP1, RTF1, USP11, PRMT5, ALKBH7, TAPBPL, ITPRIPL2, ACTR2, IER2, GTF2A1, MIF4GD, HNRNPDL, SKIL, ST3GAL5, TOR3A, RNF20, PTOV1, SPCS3, GCSH, TENM3, UQCC3, TMEM109, CSK, GPATCH4, NDFIP2, RPP25L, TECR, SUPT16H, POM121C, SNTB2, YIPF3, PDP1, WDR62, MAML3, PNMA2, TBCD, TMOD3, SH3BGRL, SLC25A11, PSMD12, ITPK1, ATG4B, MYO1E, ELOC, GSS, HNRNPL, MOV10, PSPC1, ASCC2, SPHK2, ATP6V0E2, RFC2, QARS1, ZFP91, GBA1, MAP7, RRP1, TONSL, TTC31, TRMT2A, SEPTIN2, TIMM21, RFNG, LIG1, SPN, TRIM44, RALY, HNRNPLL, ZNF574, SEMA4D, TUBB2A, PIGO, DDX11, POLA2, GFER, EIF6, MPDU1, PYGB, UBE2J1, RALBP1, ENTPD6, SCARB2, SQSTM1, AIMP2, DDX49, LRWD1, TMEM64, RALA, TTI2, CMPK1, TRIM35, SLC5A6, STAMBPL1, GJC1, CA9, GRK6, CLCN7, DYNC2I2, TNKS2, TARDBP, NUS1, GRWD1, MCRIP1, GGCT, NFYC, HAGHL, QRSL1, CDK4, SPP1, BAD, UQCRB, GTF2H1, IFT122, ABCB6, BRAT1, NBR1, ZNF281, ALDH1A1, CDC42SE2, PPP1R13L, INA, GMPPB, WDR54, BRMS1, CIZ1, NT5DC2, PCYOX1, VPS37C, STAT1, TELO2, ELOVL6, CAPN1, ACSL3, NF2, OSBPL9, OAT, AP3B1, ATP13A2, CLIC4, REXO1, SRCAP, CABIN1, PEX14, NUCLEOLIN, DIXDC1, ANXA1, PPP2R5C, SMARCB1, DAGLB, TGFB1I1, MRPS11, BTBD3, ATP13A1, NUB1, ZC3H3, ALG1, CCND3, SPATS2, HPS6, DUSP1, POP5, UBE3A, GOPC, PAQR4, NARS1, HMGA2, NFKBIE, TCF12, GPI, MYO7B, SMG9, CHEK1, ZNF777, MRPL50, MEGF9, PNPLA2, DDX41, HAUS1, RXYLT1, CCNYL1, TRIM28, RARS1, PRELID1, WAPL, PRXL2A, ADCK2, FBXW5, ABCF2, INTS1, NCOA3, PPP1R11, PLS3, ZNF71, RAB10, SLC25A37, CCDC86, CLN6, WWP1, SLC16A1, ADAM17, SARAF, RIPOR1, MED27, HSD17B8, PHLDA3, APEH, KAT2A, TRIP6, JAG2, MFN2, URM1, IQGAP3, B4GALT2, ARFGAP2, SFN, BCCIP, DCTPP1, DIS3L, TCF20, E2F1, PARP4, CERT1, PIGN, CCDC124, PLP2, SLC2A4RG, ST13, IL18, WDR1, RSL1D1, PNRC1, SRPK1, LEF1, EEFSEC, ADISSP, TARS1, ADRA1B, FLAD1, TRMT6, C11orf24, AASDHPPT, NOL11, TRAPPC6A, AEN, TPCN2, RYBP, PKN3, GGH, SLC25A19, PPP3CA, FDX1, SEPTIN1, SS18, RAB31, HACL2, PSIP1, DNAJC10, RAB3GAP1, HMBS, CREG1, NT5E, WAC, CYSTM1, WDR43, SMIM14, STEAP1, TCEA1, RANBP3, ST3GAL4, SPNS1, SELENOI, TTLL12, NSA2, MARF1, SLC38A2, CCT6A, HAUS2, THAP4, FDX2, SLC52A2, SCYL1, POLR3D, NAA40, MGME1, IPO4, RBM15, DENR, MAPK9, TES, MUL1, COL5A2, MAP2K3, ALDH4A1, EIF1AX, ACTB, MGRN1, ABCB8, LLGL1, EFHD2, KRT80, EIF2S3, NCKAP1, PPP1CB, MARCKS, NLRX1, LACTB, KLHL22, ANP32A, PGLS, RRN3, EMC9, KCNAB2, DPH2, SDSL, BANF1, TBX3, GGPS1, SLC1A4, PARP12, HSD3B7, RUSC1, ARL6IP5, WNT7B, DESI1, SPOP, MAN1B1, TMEM214, SCOC, FAHD2A, ELOVL1, INF2, FEZ2, TEX261, ELL2, IARS2, HACD2, ARL4C, GALNT1, RCN1, FLCN, SNAPC3, CLDN1, GOLM1, POLD1, MAD2L2, GSDMD, PDLIM2, NUMA1, MAOA, SMARCD2, EIF3H, G6PC3, GALE, ZNF142, CRK, TFPI, POLDIP3, PPP2R1A, MCM7, CALM1, SPART, NMRAL1, FBLN1, TCEAL9, PIMREG, FCF1, SCAP, PODXL, PCIF1, TAF6, NCLN, HSPBP1, ENTREP3, TMEM160, EXOC6B, VTA1, PSMB10, ZCRB1, FTL, NABP2, ITPRID2, EIF2B2, GPC1, DDX3Y, AMIGO2, RTN4RL2, TMX1, DHTKD1, OTULIN, ASB7, CDKN1B, TADA1, PTBP1, PRMT3, CBX3, GPS1, PTDSS2, NR2C2AP, PSMA4, TBL3, PLA2G4A, GPN3, DDX18, ACP2, LRRC14, CHMP5, DNAJB11, TLNRD1, STK17A, SNX18, RBCK1, TCEAL4, DHX9, ZFPL1, AXL, CNOT6, HDAC2, STK11, ZDHHC9, NUP214, TCEAL8, SHPK, TMEM165, SLC9A1, ESPL1, ZYG11B, FIBP, CDCA8, SERBP1, PLEKHJ1, RSPRY1, ERRFI1, NOL6, LMBR1, MAP3K20, MTA3, SYNGR3, CEBPG, MYO1G, MASTL, HTATSF1, TP53I13, NLN, WASF1, SLC12A7, HAX1, FUBP3, RFT1, IKBKE, CST3, HMGB3, SLC67A1, SP1, GET4, SBF1, GNPNAT1, RPS6KB2, HSD17B12, PRKAR1B, THOC7, NRM, PYGL, RNASEH2A, HMGN2, DGKZ, RIN2, ARMC6, ZMIZ2, GNG12, ARFIP1, SYNCRIP, PTPN14, NXPE3, SNX14, MED9, ENDOG, FAM120C, UBE2S, MYBBP1A, ARPC4, CD3D, XAB2, LAMB1, MCM2, RGS3, TEAD4, NR2F2, NUDCD3, RAB18, SBNO1, LTBP1, DOHH, DNM1L, STK16, DNPEP, SINHCAF, ATP5ME, NAPA, NFKB2, MTFR1L, NPM3, ACSF3, SLC25A1, RNH1, ANKRD54, UCP2, MRPS2, PKD2, S1PR3, SIPA1L1, FRMD6, NCKIPSD, RAVER1, DDX56, YES1, ETF1, SLC2A1, RPS6KA3, TRIB3, PON2, ACO2, ANKRD13B, B4GALT7, ZNF787, SIRT7, SLC3A2, LRP12, LRRFIP1, CSNK1A1, F2R, VPS54, THEM6, NXF1, DCAF6, ABHD14B, TSPAN4, CCDC85B, DNAJC4, ARHGDIB, IFRD2, ALYREF, CCDC47, TMEM41B, DCTN3, HDHD5, BZW1, OPTN, IGFBP2, FAM20B, UBE2V2, ZDHHC6, CMTM3, POLE, CXCL8, OSBPL5, CEMIP2, SLC26A2, SERINC1, SLC1A5, MMS19, ATG12, GEMIN4, AUP1, FDXR, CARS2, LPGAT1, ATAD1, GPRIN1, MMP24, TESK1, ANAPC2, SCARA3, L3MBTL2, BABAM1, ASPH, AP1M1, CTBP1, PITX1, NPEPPS, KIAA1217, SUB1, SSR1, HSPA12A, CTDSP1, PDCD4, IDH1, SET, LGR4, EIF4B, SLC25A10, CASK, EPHX1, C11orf58, TRIM11, CBX1, ZNF217, ARHGDIA, CAPZA2, PPDPF, GNB2, VPS51, MVK, PMEPA1, PSMD7, PPFIA1, ANTKMT, ARHGEF2, TRMT61A, CCT2, DDX39A, TGFBR2, KLHL25, CPTP, HSPG2, HES4, ALDH16A1, CHMP6, ASAH1, AGPS, DCXR, CYRIB, AHCY, CCNC, RANGAP1, VARS2, HSPA4, AFF1, ZNF511, SSB, MRPL17, EML1, FOXO3, TPBG, GLS, CASP3, MFAP1, PSMB9, NDST1, TLN1, CRIPT, HERC4, RPS5, BCKDK, MCL1, VAC14, NUCKS1, TEDC1, EFL1, CANT1, CXCL5, DCBLD2, NTMT1, MAT2B, BCL7C, WDR13, TSC2, TMC5, HNRNPH3, ZDHHC18, LTA4H, TUBA1C, DBR1, PSME4, STAM, NXN, TNIP1, TP53, FTH1, RCOR1, NHERF1, PHGDH, ODC1, CDCA5, RNF121, PSMD10, SLC19A1, LRRC45, PHLDB2, TSLIG3A, SEPTIN10, COTL1, MITF, CSRP1, ARPP19, ATAD3A, CAB39, TMEM126B, ARHGAP1, PYCR3, CHID1, SCPEP1, CLDN12, NEURL4, CPNE3, EXOSC4, ATP2A3, FAM114A1, PICALM, STIM1, CNPPD1, PPIF, IFNGR1, FOXM1, DNAJA1, ABHD16A, PEG10, CYB561A3, METTL26, SGTA, FKBP3, SWAP70, ENY2, PEF1, CANX, GEMIN7, TIMM17B, MRPL30, ATP6AP2, MRPL37, PFKL, XRCC3, PDK4, ZFAND2A, TMEM50A, CDK2AP2, ZER1, HEXIM1, LCK, TRIM47, ZNF581, SNRPB2, CASP7, ELOF1, TBC1D10B, OSGIN2, NDUFV1, RAB2A, PTPN11, KAT5, NRP2, PYCR1, CLINT1, REXO2, TRAP1, AFDN, S100A3, ATP6V1A, CMAS, SACK1G, DHX32, INPP5K, GMEB2, PRKAR2A, MCRS1, H2AX, RAE1, NAGPA, CHLSN, AKAP12, UBE2K, JOSD2, NR5A2, CRAT, FOSL1, HLA-B, SLC11A2, EIF2S2, G3BP2, NRDC, TRADD, EPS15, ATP7A, CHD7, PSMD14, SNX3, MBTPS2, CNDP2, UQCC4, SERPINE2, PHAX, ASPNAT, RELA, SP3, AFF4, CDYL, TNFRSF12A, DGUOK, FARSA, FAM114A2, RARB, PAIP1, KXD1, GJA1, MSH6, IMPA2, TM9SF3, SRSF10, PRMT2IP, RBM47, BAG2, ATP6V0D1, ECPAS, KDM5A, AR, CREBL2, RBM14, HPGD, SEC63, LCMT1, CPS1, ZNRF1, INTS15, DLG1, B4GALT5, TBL1XR1, EIF4A2, IMPDH1, ELF1, NCAPG2, USP32, SUCLG2, ZYX, AEBP2, CDC50A, ITGA6, UTP3, CCDC85C, SPTSSA, SRM, KIF21B, PGRMC2, GOT1, NT5M, KRT18, PAFAH1B2, SIVA1, HNRNPR, SLC4A1AP, ANKRD28, DDX51, GOSR2, RIN1, SH3GLB1, PTPRM, KIFC1, TAF7, GATAD1, SSNA1, MYADM, PGRMC1, F2RL1, GNE, MISP, YY1, PSMB8, MID1, SRP9, SIRT2, FASTKD4, KCTD3, SYNM, PDRG1, TXN2, PTPA, LY6E, NR2F1, CDK5RAP1, TK1, ZNF106, MAP3K11, TTC1, GAPDH, UGP2, WDR77, MBD2, STUB1, TUBA1B, MCFD2, ZFAND6, XRN2, CMTM6, EMD, RALGAPA2, TEDC2, ALDH3A2, ITM2A, OSGIN1, CD82, RHBDD2, CHUK, UBE2H, CUL3, BUD23, CYLD, IDI1, DALRD3, ZCCHC3, TXNRD1, COQ10B, PLOD1, TPRKB, RAB11B, QPCT, RALB, DPYSL4, NUP107, MRPL35, SPTLC1, SLC35H1, NCOA2, AP2A1, TKT, BET1, PFDN4, AURKAIP1, ECI1, IL1R1, IFT57, JMJD4, POP1, TUBB3, TSNAX, RNF145, RIPK2, GALK1, NCOA7, ACSL4, UBA3, WWP2, PRELID3B, PPP4R3A, TRIM6, PKP3, GPRIN3, XPR1, STOML2, RRP9, CD109, FEM1A, CUL2, MPV17, API5, CYB5R3, HMGB2, MTMR14, PTPRJ, GUK1, TSG101, APH1A, SOX4, NXT1, FAM204A, MAN2C1, TBCA, PUF60, CTU1, CFDP1, PIGT, NPTN, GRINA, CD2BP2, LRRC41, SOD2, HRAS, PRPF19, TUBB, SPRYD3, RAB13, MRPS18B, DDB1, CTPS1, MOCS2, SMARCA4, SELENOF, MRTO4, NAP1L1, KRT7, ATP6V1C1, NSD1, WDR74, ARHGEF18, TSPAN7, BRPF1, MAP3K14, CDT1, WDR18, FYTTD1, TAF9, BAZ1B, APAF1, UNG, ECHDC1, RAB3B, DCAF13, TMEM238, ARL2, GTF2H3, POLDIP2, OXSR1, CLPP, ADAM15, ADPRS, MAD1L1, ACTR6, PAIP2, POLD2, NAB1, CTSH, HPS3, SYAP1, CFD, CLUH, FMNL1, VPS18, NME4, KPNB1, KYNU, ZMPSTE24, BAP1, SLK, DNAJC8, UBA5, RSL24D1, TYRO3, SAR1A, FASTK, RASSF7, SSBP4, FSTL3, USP8, GIGYF2, ZDHHC12, GLCE, AQR, ACTMAP, ZNF668, MMD, FAM199X, PPHLN1, HSPA4L, WASL, SNX17, SYF2, TFDP2, SAMHD1, DNAJC22, PSMC1, SEC61A1, ABCB7, WDR55, MORF4L2, TCIM, THRAP3, MAPKAPK3, HSDL2, CORO1A, EHD1, NPM1, HNRNPU, ERAL1, SLC66A2, TOR1AIP2, EPN1, LSM14A, FBXL15, FOXRED1, COG8, CASTOR2, SLC7A5, NCAPH2, PSD4, TMEM250, DCAKD, CNTN1, ICAM3, RBM38, LCLAT1, TMEM265, NUAK2, CHMP2B, C2CD2, EEF2KMT, PAFAH1B3, THUMPD3, GTPBP1, NLE1, SNRPE, NOL10, CASP2, FSTL1, PKMYT1, NOC4L, TMEM201, DGCR6L, TSSC4, MAP1S, ACD, ANXA6, AGPAT2, DDX6, GNAI1, YIPF5, RUSF1, DNAJC1, RELB, DNAJC7, HPS5, BOP1, SMARCD1, NSUN5, CREB3, CHORDC1, COPE, IPO8, BYSL, SRSF5, RDH11, MRPL3, USP5, CDC42EP3, NASP, SPTLC2, POMGNT1, GFM1, HNRNPA3, CTSS, PHF19, YAP1, TOMM70, HAPSTR1, CDC45, CHCHD5, SLC43A2, LMF2, RBM24, VBP1, CSNK1G3, SAMD1, PCYT2, RUVBL2, IDH2, ZNF664, SCRN2, SMARCA1, CD3E, NELFB, FPGS, NUTF2, CACYBP, CSTF3, CCDC25, ITGA2, TCF7, IK, POLR2A, INTS10, CNN2, GNAI3, DGKQ, CACUL1, SLC39A3, CTR9, ALDH3B1, ATP6V0C, BMS1, CSDE1, AP1S3, SNX9, TARBP2, PTBP3, SH3KBP1, MSRB3, SNX7, TGFBR1, GNL3, TOB1, SLC44A1, CCDC97, SRSF11, EIF3E, PM20D2, BSG, CYP51A1, NISCH, TUT1, EPB41L2, CDC20, MYBL2, ZDHHC24, CC2D1A, PUM2, HPS1, SLC29A1, SLC44A2, SGMS1, ITGB1, AKR1A1, NKIRAS2, ALG9, KRT8, PPP1CC, RNPEPL1, RPTOR, SRGN, SEH1L, SH2D4A, SRP72, SORBS3, MAZ, HPCAL1, AIP, WDR83OS, SUMO1, COX11, NAA10, YME1L1, EID1, SMPD4, ADRM1, HSPH1, FLNB, IL2RG, CENPM, RAD51, TYMS, TRAF2, ZPR1, FAHD1, GIT1, TMEM237, TMEM203, TIMM22, AKIP1, TUFM, ACOT13, ZNRD2, UPF1, MYO1B, GINS2, RFXANK, NIPSNAP2, NUP62, ARHGEF12, CEBPZOS, TMEM54, PTPN18, MCM10, EIF3G, SLC16A4
Column: 12935_2024_3412_MOESM15_ESM.xls-Table_S3b-Table_S3b_List_of_DEGs_identified_in_A549_cells_n_1494

Paper: PMC11218110 (part 3 of 3)
